Source: Rummagene, which extracts columns of genes from supplementary tables. Genes are given as human symbols even where the study used another organism, and not in the table's order.

Genes (21): ALB CASP3 CASP8 CDK2 CDK6 CTSB DPP4 EGFR GSK3B HSP90AA1 KAT2B LCK MAPK14 MAPK8 NFKB1 RAB5A RARA RELA RXRA SERPINA1 VEGFA
Column: 12859_2018_Article_2346.nxml--Gene_Symbol
Caption: was selected as the key parameter because it had the largest AUC (0.710). Finally, **2**  21 selected targets based on network analysisHSP90AA1EGFRCDK2ALBGSK3BRELAMAPK14NFKB1DPP4MAPK8LCKCDK6RAB5ASERPINA1CTSBCASP3KAT2BRARAVEGFACASP8RXRA

Paper: PMC6127921
